Paper: PMC5830968
Source: Rummagene, which extracts columns of genes from supplementary tables. Genes are given as human symbols even where the study used another organism, and not in the table's order.

Column: JIR2018-6431694.nxml--Phenotype
Caption: and other leukocytes, thereby affecting the clinical presentations of drug hypersensitivity in various ways (**Table 3**)  Delayed-type drug hypersensitivity-related cytokines and chemokinesDRESS/DIHSIFN-γIL-2IL-4IL-5IL-6IL-13IL-15TARC/CCL17SJS/TENIL-8/CXCL8IL-10IL-12IL-18CCR3CXCR3CXCR4CCR10AGEPIL-36GM-CSF
Genes (12): CCR10, CCR3, CXCR3, CXCR4, IL10, IL13, IL15, IL18, IL2, IL4, IL5, IL6
